Gene lists read by software from the paper's tables and supplementary files (Rummagene). Names were converted to human gene symbols, whatever the organism studied; row order is not kept.

Genes (10): CALR, HSP90B1, HSPA5, HSPA8, HSPB1, HSPD1, HSPH1, HYOU1, P4HB, SERPINH1
Column: fonc-04-00379.nxml--Unnamed_1
Caption: the ER or have close associations with that organelle, such as proteasome components (Table **2**)  ER/ER-associated proteins identified in a previous proteomic study of human CRCLATL3CALRCANXCDIPTCES1P1CHP1DERL1ERMP1ERP29ERP44HLA-AHLA-BHLA-CHSP90B1HSPA5HYOU1P4HA1P4HBPDCD6PDIA3PDIA4PDIA6PLIN1PLIN4PSMA5PSMB7PSME1PSME2SEC22BSEC23BSEC61A1TAP1TAP2UBXN1UCHL1VCP

Genes (35): ATL3, CALR, CANX, CDIPT, CHP1, DERL1, ERMP1, ERP29, ERP44, HLA-A, HLA-B, HLA-C, HSP90B1, HSPA5, HYOU1, P4HA1, P4HB, PDCD6, PDIA3, PDIA4, PDIA6, PLIN1, PLIN4, PSMA5, PSMB7, PSME1, PSME2, SEC22B, SEC23B, SEC61A1, TAP1, TAP2, UBXN1, UCHL1, VCP
Column: fonc-04-00379.nxml--Symbol

Paper: PMC4285071
